Paper: PMC7753360
Gene lists read by software from the paper's tables and supplementary files (Rummagene). Names were converted to human gene symbols, whatever the organism studied; row order is not kept.

Column: fonc-10-605154.nxml--Targets
Caption: cascade of enzymes required for endogenous cholesterol, FAs, TGs, and phospholipid synthesis (24) ( **Table 1**)  Summary of transcription factors that regulate key enzymes in lipid metabolismCD36ACLYFASNACCSCD1HMGCR and HMGCRABCA1
Genes (5): CD36, SCD, FASN, ACLY, ABCA1
